Gene lists read by software from the paper's tables and supplementary files (Rummagene). Names were converted to human gene symbols, whatever the organism studied; row order is not kept.

Genes (10): RFX3, MYBPC1, ANK1, SKIC3, CALCR, TLN1, SUOX, TNNT1, GABRQ, COL4A1
Column: 12864_2016_2722_MOESM3_ESM.xlsx-Table_S2-probe_gene

Genes (33): CHRNA7, TLN1, SERPINA3, TFAP2A, ABCG5, STXBP1, PLAU, POC1A, FOXF1, MYBPC1, COL4A1, GRIN1, DGCR2, SCN1A, ELN, RELA, SUOX, SKIC3, GABRQ, SPTAN1, TNNI3, ENPP1, ANK1, RNASEH2A, CALCR, NCAM1, RFX3, CACNA1H, AP4B1, TNNT1, EXT1, PRIMA1, GPC3
Column: 12864_2016_2722_MOESM2_ESM.xlsx-Table_S1-probe_gene

Paper: PMC4928145
